Paper: PMC8358919
Source: Rummagene, which extracts columns of genes from supplementary tables. Genes are given as human symbols even where the study used another organism, and not in the table's order.

Column: ac1c02225_si_002.xlsx-PEA_Cell_Lines_and_Number-GENE_name
Caption: ac1c02225_si_002.xlsx
Genes (66): AKT2 ATR AURKB BCL2L1 BIRC5 BMP7 BRAF CASP8 CASP9 CAV2 CCNE1 CDH1 CDH3 CDK2 CDK4 CDKN1A CDKN2A CHEK1 CHUK CSF3R EP300 EPHA1 EPHA2 ERBB4 FADD FASLG FOXC2 GPX1 HDAC4 HMGA2 HMOX1 HPN ID1 ID2 IGFBP3 IKBKB ITGA1 KIT MAPK8 MDM2 MEN1 NOS3 NTRK2 NTRK3 PLAU PLCG1 PRKAA1 PRKAA2 PTGS2 PTK2B PTPN11 SHH SIRT1 SMAD4 SNAI1 SOX9 SRC TEK TGFB2 THY1 TNFRSF10B TNKS TRADD TWIST1 WNT2 XIAP
